Paper: PMC13536864
Source: Rummagene, which extracts columns of genes from supplementary tables. Genes are given as human symbols even where the study used another organism, and not in the table's order.

Column: v1.xml-Table_1-Cytokines
Genes (11): IL13, IL2, IL22, IL27, IL3, IL31, IL4, IL5, IL6, LIF, TSLP
